Paper: PMC6625156
Source: Rummagene, which extracts columns of genes from supplementary tables. Genes are given as human symbols even where the study used another organism, and not in the table's order.

Column: MGG3-7-e00748-s003.xlsx-Primers_information-Supplemental_table_2_Primers_for_mass_spectrometry_genotyping
Caption: designed by Assay Design Suite v2.0 (Agena Bioscience, USA) and synthesized by BGI (Table **S2**)  Click here for additional data file
Genes (77): RPL5, CNGB1, CHEK2, FANCD2, PROS1, NF2, PEX6, IDS, ALG1, AGRN, TTN, ALOX12B, ABCC8, ITGB4, BEST1, PHYH, DYSF, VPS13B, BUB1B, TSC2, AR, SLC26A4, TPRN, ABCC9, PMS2, RET, INF2, PDE6C, MSH2, PRODH, FBN1, RASA1, RP1, EYA4, HS6ST1, TMEM67, LAMA2, OCA2, ADGRV1, GALNS, RP1L1, PKD1, COL1A1, DOK7, CDH23, ACVRL1, FLG, APC, ALS2, FUS, FH, COL9A1, PLEC, USH1C, NEB, LRP2, COL4A4, SIK1, NNT, EPCAM, NF1, ACADS, HYDIN, BSCL2, RAD51C, BCKDHA, LDLR, TRIOBP, PIGW, IGHMBP2, CFTR, SLC12A3, GAA, ACTA2, SPAST, SLCO1B1, TMC1

Column: MGG3-7-e00748-s005.xlsx-Sheet2-Unnamed_1
Caption: were 31 of 98 variants with a homopolymer at the100 bp flanking sequence (Table **S4**)  Click here for additional data file
Genes (68): SLC29A3, PMS2, PROS1, TTN, EP300, PIGW, FLG, NNT, BSCL2, BUB1B, SLC12A3, COL1A1, NDUFS4, ABCC8, CNGB1, DOK7, ITGB4, ALS2, LRP2, PDE6C, PLEC, RAD51C, RP1, COL9A1, DYSF, FH, LAMA2, LDLR, ACTA2, COL4A4, NEB, SLC26A4, CDH23, SPAST, RP1L1, CHEK2, RASA1, PKD1, FBN1, RPL5, GAA, HS6ST1, ADGRV1, GALNS, OCA2, TSC2, NF1, USH1C, TRIOBP, ALG1, CFTR, MSH2, EYA4, TMC1, BCKDHA, ALOX12B, ABCC9, AGRN, PHYH, ACADS, APC, EPCAM, FUS, BEST1, SIK1, VPS13B, SLCO1B1, IGHMBP2

Column: MGG3-7-e00748-s004.xlsx-Variants_information-Unnamed_1
Caption: The 7,601 variants information are available in Table **S3**  Click here for additional data file
Genes (1040): CTNNA3, GNE, SLC26A2, PRKN, SPTBN2, AGL, LRTOMT, SLC45A2, ATP8B1, ABCA4, GRM6, TP63, FKRP, MITF, OCLN, PDE6G, EDC3, PROM1, SCN2A, SPAST, LRP2, BBS4, RYR1, PYGL, DDX11, ENG, ACTA2, ARX, BLM, SPART, OAS1, GPR143, CENPF, NDP, BAG3, COQ4, TWIST1, UCHL1, CRYBA4, SERPINA6, FOXRED1, MCCC2, DNAJB2, CLN6, SMPD1, ACVRL1, HBB, C1R, TBC1D7, NF1, PLEKHG5, CACNA1F, TOR1A, TYR, SCN3B, MEF2C, MTOR, CRX, DDX3X, MRE11, EIF4G1, MUTYH, GJB1, ANLN, MMP19, FANCC, KARS1, HEXA, GNAS, COL9A2, PHKA1, ABCC6, IDH3B, CLN5, PMM2, NODAL, SMC3, TAL1, CACNB4, POLG, GFM1, PRODH, GSDME, ITK, EYA1, CHRNA2, TEAD1, XPC, CAPN3, OPA1, FOXC1, DIAPH3, AHDC1, CLCN2, SGCB, KCNQ4, USH2A, GJB6, CEP152, DBH, NME8, SHH, NOTCH3, ADGRV1, HADHA, PHF8, MAOA, ROR2, PLA2G6, RPGRIP1, DKC1, BBS12, GATA4, TNNT2, GNAT1, NSUN2, MYO1A, ESPN, SLC6A17, OTC, FSCN2, PRSS1, ARSB, LAMB3, SRD5A2, EZH2, ELANE, SMARCA4, GLA, WFS1, COL2A1, FOXE1, SETX, ATP2B3, MERTK, ACTG1, MTHFR, SYNGAP1, APC, UROD, NHLRC1, MKKS, GALNS, ISCU, NIPA1, PDE6A, RNASEH2B, MLH3, GLI3, OBSL1, DSPP, SALL1, EIF2B2, NPC1, RAD51C, POMT1, BRF1, CLN8, LCA5, IFT172, CYP27A1, SLC6A3, CYBA, FZD4, HEXB, KMT2A, UNC119, TTC21B, CERKL, COL9A3, LRPPRC, POLR3A, DYM, CRYBA2, TTR, SCNN1G, ADA, PITPNM3, ZFYVE26, DYRK1B, AARS1, MYO7A, CNGA1, STAG3, ASPM, MED17, PROK2, GALK1, BRCA2, ACVR1, LRBA, RB1, C5, WDR19, AIPL1, TMEM43, FBN2, CPAP, IMPDH1, PKLR, BSCL2, PEPD, BLOC1S3, LMNA, RTTN, SERPINB6, FMN2, GJA1, RASA1, EARS2, COL9A1, MRPS22, FGFR1, VSX1, USP9Y, AR, F9, ALOXE3, PDZD7, KCNJ1, EIF2B3, DNAAF3, FLT3, COL6A3, GJC2, GALT, RD3, ADGRG1, RUNX2, EGR2, RDH5, KIT, FBN1, CDH23, DDB2, MCCC1, IL2RG, PTS, CYP17A1, ROM1, CC2D1A, MFSD8, CCR5, AGXT, DCLRE1C, SLC24A5, POF1B, MYH6, ABCD1, SLC1A3, EDN3, NARS2, HPRT1, FBXO7, TMPRSS3, GP1BA, BRCA1, AMT, F8, MMAB, SH2D1A, OAT, RPE65, SMAD6, PHKG2, PRF1, CYP7B1, NANOS1, NR2E3, VSX2, NR0B1, COL4A2, PHEX, IL17RD, SYNE2, DMD, DOCK8, HEPACAM, TSC1, PMS2, GAN, SERPINC1, MARVELD2, ASS1, MFN2, SCN4A, SLC29A3, TMC1, ITGB4, BRIP1, STRC, KCNQ2, PRX, ALPL, SIX1, GLDC, MAK, WNT5A, MMACHC, PALB2, FAM161A, IFIH1, PKD2, SYNE1, SLC24A1, PRKRA, PIGT, TRPM1, MED13L, LAMB1, POMT2, SPRY4, MYH14, ALDH4A1, LRAT, IDS, DBT, MYO5B, L1CAM, ACADSB, CASK, ZP1, HSPD1, CYP21A2, SLC25A13, FRMD7, KLHL40, TAC3, DPYS, IMPG2, LDB3, KCNJ10, ATM, WT1, HS6ST1, HPS1, NOTCH1, SLC17A8, GRHPR, ATP13A2, ADSL, DOK7, TSC2, SPECC1L, HOXC13, BARD1, WDPCP, PLP1, FAM20C, P3H1, RS1, FMO3, PROS1, PEX6, CWF19L1, DYNC2I1, GCH1, PRRT2, EFEMP2, OTOA, ESRRB, KANK1, CHRNE, POU4F3, ANO5, XPA, STS, SIL1, LAMC2, TP53, SGCA, DPYD, LTBP2, POR, ATL1, CACNA1S, PDSS1, SHROOM4, FGFR3, DSG1, JAK3, WWOX, UROC1, TNNI2, FUS, HPS6, SCYL1, OTOF, VPS13B, ELN, CLCNKB, ACAD9, TGM1, IDUA, KPTN, PTCH1, PARN, ABCB11, DHDDS, PAH, KDM5C, PCARE, PTPN11, PRPF31, COCH, FLT4, PHF6, RAG2, CYBB, NBN, HSD3B2, KCNQ1, KIF5A, ANTXR2, ALAS2, CNTN2, ANKRD11, RPL5, MYBPC3, ABCC9, BSND, COL6A2, DYNC1H1, DYNC2H1, PIGN, MOGS, AGRN, LHB, LAMA2, PHKA2, TPRN, TNNI3, IGHMBP2, ATP6V0A2, TERT, SOS1, FIG4, ANK1, KMT2D, ACAD8, GAA, FAH, ALG12, PNKP, TYK2, CRB2, HCFC1, KIF1C, PEX7, UGT1A1, MYLK, PMS1, STAT5B, HERC2, AGK, HGSNAT, STK11, B3GAT3, MTM1, ATXN2, CTC1, CHEK2, ASXL1, CAMTA1, CCDC40, PUS1, PORCN, TACR3, DPAGT1, SH3BP2, PRNP, MYH2, PITX2, CPT2, TPP1, TECTA, KIF5C, RP1L1, CHST6, PKD1, SNRNP200, LHFPL5, CEL, ASL, C1QTNF5, SOX9, BCOR, AP3B1, COL3A1, TNNT1, GLRA1, SLC19A3, PHKB, NF2, LMX1B, LAMB2, DNAAF11, PLIN1, RECQL4, XK, COL5A2, SERPING1, LAMA3, RELN, PTCH2, DNM2, OCRL, BCKDHB, CPS1, POU3F4, COL25A1, WDR62, HMBS, TMEM126A, MMAA, SF3B4, NLRP7, PRICKLE1, GSN, SOD1, HNF1A, ERCC5, IQCB1, ALX3, HPS5, TULP1, CEP135, FANCI, FSHR, ABCB7, MCPH1, COX15, SNAI2, HSD17B3, PRKAR1A, NPHP4, GNPTAB, TPO, NCF2, MLYCD, DYNC2I2, BBS10, JUP, NOTCH2, SEMA3E, CC2D2A, NDUFS4, LOXHD1, G6PD, WHRN, EIF2B5, ACSF3, INSR, SETBP1, MMUT, VHL, PJVK, RAB3GAP1, BTD, PKHD1, DYRK1A, TH, BBS9, MC1R, ZBTB16, USP9X, STXBP1, CLCN1, GUCA1B, DNAJB6, COL7A1, ABCA12, CLP1, TPM2, NLGN4X, CTNS, TRAPPC9, ANOS1, SOX11, CBL, ALMS1, NIPBL, ZNF335, CREBBP, FGA, ZBTB18, KCNMA1, GRM1, PROKR2, DIAPH1, IFT140, SELENON, ADAMTSL2, SRPX2, COL5A1, SLC16A2, FKBP10, MIP, GUCY2D, BEST1, FGF3, FOLR1, DCHS1, GABRG2, INF2, OTOG, FA2H, SOX10, CABP4, ITGA8, RTN2, ARID1B, COL6A1, SLC26A4, DNAH5, ARSA, POLR3B, RPGR, EVC2, PRSS12, PIKFYVE, APOB, FOXL2, ERCC3, RIPOR2, NSD1, NNT, ZAP70, FBLN5, OPA3, SCN1A, NDUFS8, PHYH, DLG3, HSPB1, KCNJ2, SIX5, ABCC8, MYO15A, ATP7B, CYP4V2, HNRNPDL, IL6, GNRHR, CSF2RB, RDH12, POMGNT2, USH1C, CACNA1H, BBS7, POLD1, ATP8A2, COL17A1, GJB3, NDRG1, COL4A5, MCC, FAT4, CDH15, PLEC, EVC, BMPER, ATP7A, GUCA1A, MYH9, KYNU, GIGYF2, HPD, EYS, CRB1, FH, KRT10, SIK1, SLC4A11, NDST1, OCA2, INPP5E, CHD2, SPATA7, CUL4B, PTEN, KRT14, THRB, TNFRSF11A, DNAJC19, TRPV4, BRAT1, ETFB, SALL4, PCLO, DST, PIK3R2, ASAH1, RET, KCNV2, COL11A2, GLI2, SGSH, GDAP1, PNKD, ATP2A2, SLC19A2, NDUFS3, GBA1, TREX1, PCCA, GRHL2, AMACR, TYRP1, KRT3, AVPR2, LIPC, NPHP3, FECH, CCDC50, COL1A1, EXT1, DNAI2, SPG7, VPS53, TINF2, CRYM, CYP11B1, MYO3A, FANCG, WRN, TRIOBP, PEX10, RP2, NTRK1, CACNA1B, EDAR, EPG5, HARS2, NEB, CDKN1B, SLC40A1, FANCM, EPCAM, MEN1, RP1, POMGNT1, CHD7, COL1A2, LYST, FLCN, MSH6, LMF1, PEX12, BCKDHA, MMADHC, PIGA, USB1, NSDHL, LZTFL1, LDLR, COL4A4, FTSJ1, PAX2, WAS, PPP1R3A, SMAD4, LAMA1, MYH7, PCDH15, MTRR, KCTD7, NLRP3, SIX6, SLC34A2, ABCA3, SPTB, SLC22A5, CCDC88C, MTMR2, SRCAP, MBD5, DYSF, IL2, DHFR, BRAF, DMXL2, SLC12A3, BFSP2, RARS1, ANK3, HYDIN, TSPAN12, ERCC6, EP300, NEFL, MPZ, ACADS, CNGA3, FLNC, LHX4, KIF7, ARHGEF6, LRP4, BBS2, JAG1, CFTR, ALS2, SLCO1B1, ABCD4, LCK, FANCA, CSF1R, DNAAF2, VWF, KCNB1, RDX, GCDH, USH1G, TENM3, AP5Z1, ACTN1, PRPF8, SERPINF1, TSHR, DUSP6, PTPRC, KCNE1, DUOX2, RHO, CARD11, ITGA2, BBS1, CLCN7, MEGF8, FANCD2, H6PD, MSH2, CRTAP, SBDS, AFF2, AP4S1, SACS, TTN, ZMPSTE24, CYP27B1, G6PC1, SBF1, SPTA1, RAG1, SPINK5, NHERF1, UNC45B, PEX1, IQSEC2, TUSC3, PRPH2, CLRN1, OTOGL, GIPC3, WDR11, PLCE1, MED25, TMEM67, NPC2, SDCCAG8, SH3TC2, EPHX2, COLQ, TTC8, HCN1, HLCS, FGFR2, SCN9A, NYX, HLA-B, NAGLU, HLA-DRB1, KCNT1, TNFRSF13B, CCN6, PDE6C, CEP63, ACADVL, SPINK1, CACNA1A, NALCN, TSEN54, BTK, PTPRO, PIGW, IVD, NEK8, FGB, COL11A1, SGCG, SEMA3A, PANK2, LRP5, CLPB, MAP2K1, KIF1A, PRPF3, GLB1, HFM1, NMNAT1, PDE6B, TARDBP, FLG, FLNB, KIF4A, LITAF, CLDN14, APOE, ASPA, C2CD3, UNC13D, HSPG2, DIP2B, ATCAY, DES, SCN8A, PIK3CD, DDHD1, ABCC2, TRAPPC2, TMIE, RIPK4, BUB1B, ATP2A1, SLC5A7, GLE1, GATA3, FGD4, ACTA1, PTPRQ, REN, TIMM8A, PAX3, F5, CEACAM16, CAV3, MAT1A, COG5, HCCS, LRRK2, MKS1, COMP, TCIRG1, FREM2, MIB1, EXT2, SLC2A10, EYA4, CDHR1, ETFDH, LRSAM1, TCOF1, SLC12A6, CDH1, DHTKD1, ACADM, ESR1, SLC25A20, TRPM6, CBS, CHRNA1, TGM6, SPG11, PAX6, COL4A3, FLNA, IDH2, RAPSN, DHCR7, GDF6, TGFBI, AQP2, MYOT, MANBA, HPS3, OPHN1, EDA, RBM28, TRIM32, CYP4F22, SMC1A, GJB2, CNGB3, SFTPC, ACE, MEFV, SURF1, ALDH3A2, GAMT, MECP2, CEP290, MPDZ, MLC1, RLBP1, VPS13A, MLH1, SPEG, UMOD, RAD50, ILDR1, MYO6, PROC, TOPORS, ST14, DSP, AP4B1, ERCC2, ATP1A2, CDAN1, KANSL1, PQBP1, THOC6, MORC2, WNK1, SATB2, FGG, LPL, ALG1, FKTN, OSTM1, ALOX12B, ARSL, CDK5RAP2, PCCB, TBX5, CNGB1, ERCC8, WNT1, HMCN1, RP9, GRIP1, KRT6A, GALC, ASXL3, ATXN10, YARS1, KBTBD13, PEX5, EDNRB
